Paper: PMC11745822
Gene lists read by software from the paper's tables and supplementary files (Rummagene). Names were converted to human gene symbols, whatever the organism studied; row order is not kept.

Column: JSP2-8-e70036-s001.xls-Table_S1_GSE124272-Unnamed_18; JSP2-8-e70036-s001.xls-Table_S4_Common-Unnamed_7; JSP2-8-e70036-s001.xls-Table_S5_hub_genes-Gene_Symbol
Genes (20): AR, CASP9, CCNB1, ERBB2, EZH2, HIF1A, IGF1, IL1B, JUN, MAPK8, MET, PARP1, PTEN, PTK2, SMAD3, SOD2, STAT3, TLR4, TNFRSF1A, TP53

Column: JSP2-8-e70036-s001.xls-Table_S3_GeneCards-Gene_Symbol
Genes (817): ABCB1, ABCB7, ACAN, ACE, ACE2, ACHE, ACP5, ACTG1, ACTG2, ACVR1B, ADAM10, ADAMTS17, ADAMTS4, ADAMTS5, ADAMTSL1, ADAMTSL2, ADAR, ADCY5, ADGRF1, ADGRG1, ADGRG6, ADGRL1, ADGRV1, ADIPOQ, AGA, AGER, AKT1, AKT3, ALB, ALG2, AMBP, AMH, ANKH, ANKLE2, ANXA5, AP1S2, APOA4, APOE, APP, AR, ARID1A, ARL13B, ARSL, ARVCF, ASCL1, ASIC1, ASIC2, ASIC3, ASPM, ASPN, ATM, ATP2B1, ATP6V1B1, ATRIP, ATXN1, B2M, B3GALT6, B3GAT3, B4GALT4, B4GALT7, BAX, BCAN, BCL2, BDNF, BGLAP, BGN, BID, BIRC5, BLM, BMP2, BMP4, BMP6, BMP7, BMPR1B, BPNT2, BRAF, BRCA1, BRCA2, BRD7, CACNA1B, CALB2, CALCA, CALML6, CAMK2B, CAMK4, CANT1, CAPN1, CAPN2, CARD14, CASP3, CASP8, CASP9, CASR, CAT, CAV1, CBS, CC2D2A, CCDC88C, CCL11, CCL2, CCL3, CCL4, CCL5, CCN2, CCN6, CCNB1, CCND1, CCR5, CD274, CD36, CD4, CD44, CD79A, CD8A, CDH1, CDH13, CDH19, CDH2, CDH23, CDK5RAP2, CDKN1A, CDKN1B, CDKN2A, CDT1, CEACAM5, CENPE, CENPP, CEP135, CEP152, CEP164, CEP192, CEP290, CEP63, CEP97, CETN1, CETN3, CFH, CHAT, CHD4, CHD8, CHEK1, CHEK2, CHRNA3, CHRNA5, CHST10, CHST11, CHST14, CHST3, CHSY1, CILP, CIT, CKB, CLASP1, CLEC12A, CLEC3B, CNTLN, CNTN2, COG4, COL10A1, COL11A1, COL11A2, COL15A1, COL1A1, COL1A2, COL2A1, COL5A1, COL6A1, COL6A3, COL9A1, COL9A2, COL9A3, COMP, COMT, CPAP, CREB1, CRKL, CRLF1, CRP, CSF1, CSF1R, CSF2, CSTB, CTBP1, CTLA4, CTNNB1, CTSD, CTSF, CTSK, CTSL, CUL4A, CUL4B, CXCL10, CXCL12, CXCL8, CXCL9, CXCR2, CXCR3, CXCR4, CYP17A1, CYP19A1, CYP21A2, DAG1, DBH, DCC, DCHS1, DCN, DDAH1, DDB1, DDR2, DDX3X, DES, DGCR2, DGCR6, DGCR6L, DGCR8, DGKK, DHDDS, DIP2C, DKC1, DLG4, DLX3, DNA2, DNM1, DNM1L, DNMBP, DNMT3B, DOCK8, DONSON, DSC2, DSPP, DUSP1, DVL1, DVL3, DYM, DYNC1H1, EBP, EDN1, EDN2, EDN3, EDNRA, EGF, EGFR, EGR1, EHMT1, EHMT2, EIF2AK3, ELN, EMX2, ENPP1, EP300, EPAS1, ERBB2, ERCC6, ERCC8, ESR1, ESR2, ESS2, EXT1, EXT2, EXTL3, EZH2, F2, F8, F9, FAH, FAM20B, FANCL, FAS, FASLG, FBLN1, FBLN5, FBN1, FBN2, FBP2, FCGR2A, FCGR3A, FGF10, FGF14, FGF18, FGF2, FGF7, FGFR1, FGFR2, FGFR3, FIG4, FKTN, FLNA, FLNB, FMOD, FN1, FOS, FOXC1, FOXF1, FOXG1, FOXJ1, FOXO1, FOXO3, GAD1, GAD2, GALNS, GAP43, GAS1, GATA4, GC, GCH1, GCNT2, GDF2, GDF5, GDF6, GFAP, GJB2, GLB1, GLI4, GLUD1, GNA12, GNAI3, GNB1L, GNB5, GON7, GP1BB, GPC1, GPC4, GPC6, GPER1, GPI, GPT, GPX4, GRB2, GREM1, GRIA1, GRIN1, GRM1, GRN, GSK3B, GSN, GSR, GUCA1B, H2BC21, HAPLN1, HDAC4, HGD, HIF1A, HIRA, HLA-B, HLA-C, HNF1A, HOXA11, HOXA9, HOXD11, HOXD12, HOXD13, HOXD3, HPD, HS2ST1, HS3ST1, HS3ST2, HS3ST3B1, HS3ST5, HS3ST6, HS6ST1, HSD17B3, HSD3B2, HSF1, HSPA8, HSPB2, HSPG2, HTRA1, HYDIN, HYLS1, IBSP, ICAM1, IDH1, IDUA, IFNA1, IFNG, IFT57, IFT88, IGF1, IHH, IL10, IL13, IL13RA2, IL15, IL17A, IL17F, IL17RA, IL18, IL19, IL1A, IL1B, IL1R1, IL1RAP, IL1RN, IL2, IL22, IL2RA, IL33R, IL36G, IL36R, IL38, IL4, IL5, IL6, IL6R, IL7, INS, INSL3, ITGA2, ITGB1, ITIH4, JMJD1C, JUN, KATNB1, KATNIP, KCNB1, KDM5B, KIAA1217, KIF14, KIF22, KIF3A, KIF7, KMT2C, KNL1, KRAS, KRT7, L1CAM, LACTB, LAGE3, LAMP1, LCA5, LEP, LFNG, LGALS3, LHX9, LIF, LIMK1, LMNA, LNX1, LOXL3, LRPPRC, LRRK1, LRRK2, LTBP3, LYN, LZTR1, MAG, MAMLD1, MAP1LC3A, MAP3K7, MAPK1, MAPK3, MAPK8, MATN3, MBL2, MBTPS2, MCCC1, MCIDAS, MCM4, MCM7, MCPH1, MET, MFN2, MFSD2A, MGAT1, MGP, MIA3, MKS1, MMACHC, MMP1, MMP13, MMP14, MMP19, MMP2, MMP3, MMP7, MMP8, MMP9, MPDU1, MPDZ, MRE11, MRS2, MRTFA, MT-ATP6, MT-ATP8, MT-CO1, MT-CO2, MT-ND5, MT-ND6, MTOR, MTRFR, MVK, MYC, MYH14, MYH3, MYH7, MYH9, MYOC, NAIP, NBN, NCAM1, NCAPD2, NCAPH, NDST1, NDST2, NDUFV2, NEFL, NES, NF1, NF2, NFAT5, NFE2L2, NFKB1, NGF, NHP2, NLRP3, NOD2, NOG, NOS2, NOS3, NOTCH1, NOTCH2, NOTCH3, NPPB, NPPC, NPR3, NPY, NR3C1, NR5A1, NRG1, NRXN2, NT5E, NTRK1, NTRK2, NUDT1, NUP107, NUP133, NUP37, NUP85, OFD1, OGDHL, OLIG2, OPA1, OR8J1, ORC1, OSGEP, PAPSS1, PAPSS2, PARP1, PAX1, PCNT, PCSK1N, PCYT1A, PDCD1, PDE11A, PDGFB, PDGFRA, PDLIM5, PECAM1, PGAP1, PGAP2, PGAP3, PHC1, PHF6, PHIP, PIEZO2, PIGA, PIGG, PIGK, PIGL, PIGO, PIGT, PIGV, PIGW, PIGY, PIK3C2A, PIK3CA, PIK3CB, PIK3CD, PIK3CG, PIK3R2, PINK1, PISD, PKD1, PLA2G2A, PLA2G6, PLAT, PLCB3, PLCB4, PLD1, PLK4, PLOD1, PLP1, PMM2, PMS2, POLG, POLGARF, POLR1A, POMGNT1, POMT1, POMT2, POR, POSTN, POU5F1, PPP1CB, PRDM8, PRDX2, PRG4, PRKCE, PRKG1, PRKN, PRL, PRODH, PSEN1, PTCH1, PTEN, PTGIS, PTGS1, PTK2, PTPRS, PVALB, PWWP2B, RAB33B, RAB7A, RAC1, RAD51, RARA, RBBP8, RBFOX3, RCAN1, RCC2, RELN, RETREG1, RHD, RHEB, RHOA, RIPPLY2, RNASEH2A, RNASEH2B, RNASEH2C, RNF168, RNF213, RPGRIP1L, RPS23, RPS27A, RPS6KA1, RPS6KB1, RPSA, RREB1, RRM2B, RTTN, RUNX1, RUNX2, S100B, SAMHD1, SASS6, SC5D, SCN9A, SDC4, SDHA, SDHAF1, SDHB, SDHD, SEC24C, SEMA3A, SEMA3C, SEMA3D, SEPTIN5, SERPINA3, SERPINC1, SERPIND1, SERPINE2, SHH, SHOC2, SHOX, SHROOM3, SIN3A, SLC10A7, SLC12A2, SLC16A1, SLC19A3, SLC1A2, SLC1A3, SLC25A4, SLC26A2, SLC29A3, SLC2A1, SLC35D1, SLC39A13, SLC39A4, SLC6A4, SLC9A3, SLCO2A1, SLPI, SMAD2, SMAD3, SMAD9, SMARCAL1, SNAP25, SOD1, SOD2, SOX9, SP1, SP110, SP3, SPAG6, SPARC, SPECC1L, SPINK5, SPP1, SQSTM1, SRD5A2, SRD5A3, SRPX2, SRY, SST, STAT3, STIL, SUCO, SULF1, SULF2, SULT1B1, SULT1C3, SULT1C4, SYP, TAC1, TAFAZZIN, TAPT1, TBR1, TBX1, TBX2, TBX4, TBX6, TCIRG1, TEK, TERT, TFAP2A, TGDS, TGFB1, TGFB2, TGFBR1, TGFBR2, TGM2, THBD, THBS1, THBS2, TIMP1, TIMP2, TIMP3, TINF2, TLR3, TLR4, TM2D3, TMEM53, TMEM67, TNF, TNFAIP6, TNFRSF10A, TNFRSF10B, TNFRSF11A, TNFRSF11B, TNFRSF1A, TNFSF10, TNFSF11, TNIP1, TNNC2, TP53, TP53RK, TPRKB, TRAF6, TRAP1, TRAPPC14, TRAPPC2, TREM2, TREX1, TRIM55, TRPA1, TRPC6, TRPS1, TRPV1, TRPV4, TRPV6, TUBA1A, TUBB2B, TUBGCP6, TUG1, TWNK, TXNRD2, TYK2, TYMP, UBE3A, UCHL1, UFD1, USP9X, VANGL2, VAX1, VCAM1, VCAN, VDR, VEGFA, VIM, VIP, WAS, WDR4, WDR5, WDR62, WDR73, WNT3A, WWTR1, XYLT1, XYLT2, YAP1, YRDC, ZBTB20, ZBTB24, ZIC1, ZMPSTE24, ZNF335

Column: JSP2-8-e70036-s001.xls-Table_S4_Common-143_common_elements_in_Genecard_and_DEGs
Genes (139): ABCB7, ACAN, ACTG1, ADAMTS17, ADAMTS4, ADGRG1, ADGRG6, AGER, AKT3, ALG2, ANKH, AR, ASPM, ATP2B1, B3GALT6, BIRC5, CASP9, CC2D2A, CCNB1, CENPP, CEP63, CHEK1, CHEK2, CHST11, CHSY1, CIT, COL10A1, COL15A1, COL9A2, CSF1, CTBP1, CTSF, CXCR2, DCHS1, DHDDS, DSC2, EBP, EIF2AK3, EMX2, ENPP1, ERBB2, EXT1, EZH2, FAS, FCGR2A, FCGR3A, GALNS, GPI, GRB2, HIF1A, HS2ST1, HS3ST3B1, HS6ST1, IGF1, IL17RA, IL1B, IL1R1, IL1RAP, IL1RN, IL6R, INSL3, JMJD1C, JUN, KIF14, KIF22, LRRK2, LYN, MAP3K7, MAPK8, MCM4, MCM7, MET, NAIP, NCAM1, NF2, NHP2, NLRP3, NOD2, NOG, NOTCH2, NR5A1, PARP1, PCNT, PGAP3, PHF6, PIGK, PIGL, PIGO, PIK3CD, PIK3R2, PINK1, PISD, POLR1A, POMT1, PRDM8, PSEN1, PTEN, PTGS1, PTK2, RAD51, RCC2, RNASEH2A, RNASEH2B, RRM2B, RTTN, S100B, SASS6, SDHAF1, SERPINE2, SLC12A2, SLC16A1, SLC19A3, SLC25A4, SLC2A1, SLC35D1, SLPI, SMAD3, SMARCAL1, SOD2, SP110, SRD5A3, STAT3, TLR3, TLR4, TMEM53, TMEM67, TNFAIP6, TNFRSF1A, TNNC2, TP53, TRPC6, TRPV1, TUBA1A, TWNK, TYK2, UCHL1, WAS, WDR5, XYLT2

Column: JSP2-8-e70036-s001.xls-Table_S10_hub-11_common_elements_in_Common_Genes_Marker_Gene_and_Hub_Genes
Genes (11): CCNB1, EZH2, HIF1A, IGF1, JUN, PARP1, PTEN, PTK2, SOD2, STAT3, TNFRSF1A

Column: JSP2-8-e70036-s001.xls-Table_S11_duohuo_targets-Unnamed_1
Genes (416): ABAT, ABCB1, ABCC9, ABL1, ACE, ACHE, ADA, ADAMTS5, ADORA1, ADORA2A, ADORA2B, ADORA3, ADRA1A, ADRA1B, ADRA1D, ADRA2A, ADRA2B, ADRA2C, AKR1B1, AKR1C1, AKR1C3, AKT1, ALDH2, ALDH5A1, ALK, ALOX15, ALOX5, ALPL, AOC3, APEX1, AR, ATM, AURKA, AURKB, AXL, BACE1, BACE2, BCHE, BDKRB1, BDKRB2, BLK, BRAF, BRD2, BRD3, BRD4, BRDT, BRPF1, BRS3, BRSK2, BTK, CA1, CA12, CA13, CA14, CA2, CA3, CA4, CA5A, CA5B, CA6, CA7, CA9, CAMK2D, CAPN1, CASP3, CASP7, CASP9, CBR1, CCKBR, CCR1, CCR2, CCR4, CCR9, CD38, CDC25B, CDC7, CDK2, CDK5, CDK7, CDK9, CES1, CES2, CFD, CHEK1, CHEK2, CHRM1, CHRNA7, CHUK, CLK1, CLK2, CLK4, CMA1, CNR1, CNR2, COMT, CREBBP, CSF1R, CSNK1A1, CSNK1D, CSNK1E, CSNK1G1, CSNK2A1, CTSB, CTSC, CTSK, CTSL, CTSS, CXCR1, CXCR2, CYP11B1, CYP11B2, CYP17A1, CYP19A1, CYP1A1, CYP1A2, CYP1B1, CYP2C9, DAO, DAPK3, DNMT3A, DRD1, DRD2, DRD3, DRD4, DUT, DYRK1A, DYRK1B, DYRK3, EDNRA, EGFR, EIF2AK2, EIF2AK3, ELANE, EP300, EPHB3, EPHB4, EPHX1, EPHX2, ERBB2, ERBB4, ERCC5, ERN1, ESR1, ESR2, F13A1, F2, FAAH, FADS1, FASN, FBP1, FEN1, FGFR1, FGR, FKBP1A, FLT3, FLT4, FPR2, FYN, GABRA1, GABRA5, GCK, GPBAR1, GPR35, GRK2, GRK3, GRK5, GRK6, GRM2, GRM4, GRM5, GSK3A, GSK3B, GSR, GYS1, HCAR2, HCK, HCRTR1, HCRTR2, HDAC1, HDAC2, HDAC3, HDAC6, HDAC8, HIPK4, HMGCR, HMOX1, HPGD, HPGDS, HRH2, HRH3, HRH4, HSD11B1, HSD17B2, HSD17B3, HSF1, HSP90AA1, HSPA1A, HTR1D, HTR2B, HTR2C, HTR4, HTR6, HTR7, ICAM1, ICMT, IDO1, IGF1R, IKBKB, ILK, IMPDH2, INSR, IRAK4, JAK1, JAK2, JAK3, KAT2B, KCNA3, KCNA5, KCNH2, KCNMA1, KCNN4, KDM4C, KDR, KIF20A, KIT, LCK, LIMK1, LIPE, LRRK2, LYN, MAOA, MAOB, MAP2K1, MAP3K5, MAP3K8, MAPK1, MAPK10, MAPK11, MAPK14, MAPK8, MAPK9, MAPKAPK2, MB, MCHR1, MDM2, MECP2, MET, METAP2, MGLL, MIF, MKNK1, MKNK2, MMP1, MMP13, MMP3, MMP8, MPO, MST1R, MTNR1A, MTNR1B, MTOR, MYLK2, NAAA, NAMPT, NAT1, NFKB1, NFKBIA, NOS1, NOS2, NOX4, NPBWR1, NPY5R, NQO1, NQO2, NR3C1, NR3C2, NTRK1, NUAK1, NUDT1, OPRK1, OXTR, P2RX7, PABPC1, PARP1, PARP2, PARP3, PCSK7, PDE10A, PDE1B, PDE2A, PDE3A, PDE3B, PDE4B, PDE4D, PDE5A, PDE7A, PDE8B, PDE9A, PDGFRB, PDPK1, PGGT1B, PGK1, PGR, PHKG2, PIK3CA, PIK3CB, PIK3CD, PIK3CG, PIM1, PIM2, PIM3, PIP4K2C, PKM, PLA2G2A, PLAA, PLK1, PLK4, PNMT, PNP, PON1, PPARA, PPOX, PPP1CA, PRKACA, PRKCA, PRKCB, PRKCD, PRKCE, PRKCG, PRKCH, PRKCQ, PRKCZ, PRKDC, PRMT3, PSEN1, PSEN2, PSMB5, PSMB8, PTAFR, PTGER1, PTGER2, PTGER3, PTGER4, PTGES, PTGS1, PTGS2, PTK2, PTK2B, PTPN1, PTPN22, PTPRG, PYGL, QDPR, QPCT, RELA, RET, RGS4, RNASEH1, ROCK1, ROCK2, RORC, RPS6KA1, RPS6KA2, RPS6KA3, RPS6KA4, RPS6KA5, RPS6KB1, SBK1, SCN9A, SELE, SGK1, SHBG, SHH, SIGMAR1, SIRT1, SIRT2, SLC16A3, SLC1A3, SLC6A3, SLC6A4, SLC8B1, SLC9A1, SNCA, SQLE, SRC, SRD5A1, STS, SYK, TAAR1, TBXAS1, TDO2, TEK, TERT, TGFBR1, THRB, TK1, TKT, TLR4, TLR7, TLR8, TLR9, TMIGD3, TNKS, TNKS2, TRPA1, TRPM8, TRPV1, TSPO, TUBB1, TYK2, TYR, WNT3A, XDH, XPO1, YES1, ZAP70

Column: JSP2-8-e70036-s001.xls-Table_S11_duohuo_targets-19_common_elements_in_Duohuo_s_Targets_and_IVDD_common_gene
Genes (19): AR, CASP9, CHEK1, CHEK2, CXCR2, EIF2AK3, ERBB2, LRRK2, LYN, MAPK8, MET, PARP1, PIK3CD, PSEN1, PTGS1, PTK2, TLR4, TRPV1, TYK2
